Paper: PMC4857728
Gene lists read by software from the paper's tables and supplementary files (Rummagene). Names were converted to human gene symbols, whatever the organism studied; row order is not kept.

Column: REG2-2-182.nxml--Gene
Caption: EST database (http://www.ambystoma.org/genome‐resources/5‐gene‐and‐est‐database) identified 10 axolotl heparan sulfate sulfotransferases expressed in axolotl tissues (Table **6**)  Expression of heparan sulfate sulfotransferases identified from the Ambystoma EST databaseNDST1NDST2NDST3NDST4HS6ST1HS2ST1HS3ST1HS3ST2HS3ST3B1HS3ST4
Genes (10): HS2ST1 HS3ST1 HS3ST2 HS3ST3B1 HS3ST4 HS6ST1 NDST1 NDST2 NDST3 NDST4
